Paper: PMC7138921
Source: Rummagene, which extracts columns of genes from supplementary tables. Genes are given as human symbols even where the study used another organism, and not in the table's order.

Column: main.nxml--Gene_name
Caption: were searched for [13]. In total, 5 such variants were identified across 5 genes (**Table 1**)  List of all rare homozygous variants within the ROH segregating with the disorderTECTATBRG1ATP8B4LEO1GNB5
Genes (5): GNB5 ATP8B4 TECTA FYRD1 LEO1
